Source: Rummagene, which extracts columns of genes from supplementary tables. Genes are given as human symbols even where the study used another organism, and not in the table's order.

Genes (11): NUP153, NUP214, NUP35, NUP42, NUP54, NUP58, NUP62, NUP98, POM121, RAE1, TPR
Column: viruses-13-01210.nxml--Nucleoporins
Caption: degraded during poliovirus infection, clearly indicating a preference for FG-nucleoporins over scaffold nucleoporins [45]. **Table 1**  Nucleoporins targeted by picornavirusesPoliovirusNUP35NUP54NUP58NUP62NUP98NUP153NUP214NUP358NLP1POM121TPRRAE1

Paper: PMC8310216
